Paper: PMC9822106 (part 25 of 178)
Source: Rummagene, which extracts columns of genes from supplementary tables. Genes are given as human symbols even where the study used another organism, and not in the table's order.

Column: pcbi.1010761.s009.xlsx-Endo_GEMs-V2674
Genes (25): NHERF2, PHKB, DENND4C, CSTB, OSBPL5, PPIL2, HMOX1, NR2F1, PRCP, PRRC2A, OSGIN2, TNFRSF12A, PHKG1, SOCS1, TMEM60, SLC16A3, KCTD12, ZC3H7A, LTA4H, DUSP1, NPDC1, QRSL1, INTS4, FRS3, NUDT7

Column: pcbi.1010761.s009.xlsx-Endo_GEMs-V2675
Genes (27): DNMT3A, LPIN2, DNAJC13, MAP2K7, NUP214, CLDN5, SYNE2, WFDC2, PTCH1, ABHD18, APC, APOOL, SRF, NEDD1, TMEM156, GSK3B, C6orf132, HBEGF, C1orf21, KIAA0513, MVD, CCN1, ZBTB44, TBCD, SFI1, LAMB1, LIMK1

Column: pcbi.1010761.s009.xlsx-Endo_GEMs-V2676
Genes (27): CFH, CD96, ADGRG3, SKIC3, OBI1, EAF1, MR1, MICB, CHN1, ADAMTS4, SPOPL, CNEP1R1, ZSCAN25, LAMA4, LY6G5C, ATP11B, TENT2, CTDSPL2, TNKS, ARID1A, DNMT3A, HTT, CSF3, PKHD1L1, DCP2, AFF1, PCMTD2

Column: pcbi.1010761.s009.xlsx-Endo_GEMs-V2677
Genes (28): KCTD13, GAS1, IDO1, ARNT, POLM, CCL2, FKBP15, STAT5B, DNAAF9, NPL, HECTD4, PANK4, AGO2, LUM, DCAF8, PCSK5, SGMS1, MGA, SLC2A4RG, KDR, COG2, YJU2B, FHIP2B, GON4L, CXADR, TSC22D2, STX11, KDM4C

Column: pcbi.1010761.s009.xlsx-Endo_GEMs-V2678
Genes (26): CAVIN2, KIAA0513, PHC3, KRABD5, MTRFR, SLC43A1, AKAP8L, PLXDC2, MR1, CXCL3, IFITM3, PIK3C2B, SWAP70, ABL2, TMPRSS11D, INSR, C19orf47, TARBP1, HIF1AN, ETNK1, TBC1D31, MGST2, POLD4, NEDD9, VCPKMT, PAN3

Column: pcbi.1010761.s009.xlsx-Endo_GEMs-V2679
Genes (22): MCTP2, ATP13A3, ATG14, ZFP91, BIRC5, DMXL1, SNX30, QRSL1, CTSO, PEAR1, TNK2, ZNF26, TCEAL9, ZBTB44, TXNRD1, SRCAP, ABHD17A, FBXL17, DUSP18, PTGR3, TBCCD1, LRRC7

Column: pcbi.1010761.s009.xlsx-Endo_GEMs-V2680
Genes (27): TMEM170A, NBN, FXYD1, ATG16L2, GNG11, ARID1A, PTGR3, GABBR1, POM121C, FLT4, PDE9A, GPR155, ATP11B, KLHL6, METRNL, F2R, ADAMTS6, TMX3, YLPM1, TSGA10, QRICH1, RAI14, RIF1, FBXO48, GDF11, BRD3, CPEB3

Column: pcbi.1010761.s009.xlsx-Endo_GEMs-V2681
Genes (25): SRPX, RAPGEF1, USP9X, PTBP2, CNOT6, BICDL1, FMR1, LCOR, GTPBP10, ZFX, VPS37B, SIPA1L1, MINDY1, SSH1, EPC2, CORO7, NPTN, THAP12, LTB4R, SULT1B1, ABHD18, SLC7A6, ACTN1, BLOC1S6, VPS13C

Column: pcbi.1010761.s009.xlsx-Endo_GEMs-V2682
Genes (28): YY1AP1, COG5, EXOC1, ADRB2, GAS7, ING3, NUMA1, CD300C, METAP1D, CHML, KDR, RBM26, HES1, WRN, NOCT, GSPT2, ZNF585B, PTP4A3, RASGEF1B, PDK4, DYNLL2, MAP3K11, CA5B, VRK3, LRFN1, AKAP8L, DIP2A, SLC25A35

Column: pcbi.1010761.s009.xlsx-Endo_GEMs-V2683
Genes (26): TRIM52, GGA2, MYO6, ATF2, ZNF510, WRN, NICN1, ARL4A, MRI1, NEK8, CHFR, APOOL, MYADM, PROCA1, CD59, ARHGAP26, AJM1, DUSP18, MAML1, AGER, P2RY8, POLR1F, PIGN, FAM111A, UHRF2, RAB29

Column: pcbi.1010761.s009.xlsx-Endo_GEMs-V2684
Genes (29): SLC35E3, BGN, LEF1, CACUL1, POLM, LCOR, DSE, SAMTOR, HYCC2, MED26, PLEKHN1, A2M, DNAJC16, MAN1C1, TCOF1, EPCIP, ZNF684, TMEM45A, ISG20, PSMA6, PDPN, ZNF141, ITGA2, HDDC3, TCTN3, MED29, ZFHX3, HIPK2, ULK1

Column: pcbi.1010761.s009.xlsx-Endo_GEMs-V2685
Genes (25): ARHGAP12, RFX3, HELZ, ZFYVE26, NLRC5, FAM76B, ZKSCAN1, ZDHHC17, CPSF7, ARHGEF6, MAN2B2, SYNE2, STIM2, SPNS2, CCRL2, HGSNAT, RALGAPA2, TOB2, SRGAP2B, ZNF546, PEX39, BICD1, SHPRH, CENPV, SOD2

Column: pcbi.1010761.s009.xlsx-Endo_GEMs-V2686
Genes (27): SOS1, ID3, SCLT1, NCKAP5L, KANSL1L, COL9A3, WFDC2, ST6GAL1, LDB2, CNPPD1, CDK5RAP1, PIAS2, COG3, PPTC7, WDR83, MICAL3, HTRA1, KCTD18, MYC, POFUT4, NAA16, RNF39, NAA40, SMCO4, SLC2A11, NFIL3, LTN1

Column: pcbi.1010761.s009.xlsx-Endo_GEMs-V2687
Genes (26): BCL9L, MCRIP2, SCEL, ETS2, MIIP, SPNS2, EPB41L3, MICB, PNPLA6, ANKDD1A, PRKAB2, FOSB, TMEM164, RAB31, U2AF1, ABR, ZNF747, ZSCAN5A, YY1AP1, PPP4R3B, IVNS1ABP, LAIR2, RB1, MICU2, DKK3, SLFN11

Column: pcbi.1010761.s009.xlsx-Endo_GEMs-V2688
Genes (28): C19orf33, C1orf54, ADARB1, ATG2B, MCTP1, DENND2C, RGS4, CD9, LPGAT1, RIC8B, CCNT2, TBC1D2B, WDR6, USE1, KIAA0825, TMOD2, KIAA0232, SLC10A7, CLK2, DGLUCY, WDSUB1, SPNS2, TMEM131L, THADA, CMTR1, PSME4, ARSG, MED13L

Column: pcbi.1010761.s009.xlsx-Endo_GEMs-V2689
Genes (25): FGR, PHACTR1, KLHDC4, ZNF398, WDR26, SLC35E1, EID2B, ZNF780A, ZNF586, ABL2, UVSSA, MAP3K3, SP3, FAM53C, ZNF668, YLPM1, XRRA1, ANO6, SMCHD1, HECTD4, CD27, ZNF770, OPN3, WRN, CYP4V2

Column: pcbi.1010761.s009.xlsx-Endo_GEMs-V2690
Genes (26): D2HGDH, CLEC16A, TBC1D25, LAIR1, PMP22, TRIM25, ZNF487, MBD2, KIF21B, LAPTM4A, MYO5A, ANKRD36C, PARP6, ARL14EP, EPB41, SPEF2, UFL1, NCOA7, NSF, RXRB, RGP1, RALGAPB, PABIR3, ZNF736, HIP1, GNG11

Column: pcbi.1010761.s009.xlsx-Endo_GEMs-V2691
Genes (27): UBR2, SRD5A3, SLC38A9, BEX2, WDSUB1, ZBTB11, MCF2L2, SLC7A7, CST3, UBXN7, MIGA1, NAA40, PRKRIP1, ZDHHC2, SCRN2, RNF141, NADSYN1, SAMD4B, ID1, TSPAN5, GPR137B, SOAT1, ICA1, COXFA4L2, NAPEPLD, EAF1, HELZ2

Column: pcbi.1010761.s009.xlsx-Endo_GEMs-V2692
Genes (25): FAM228B, C5orf63, ATP6V1A, HEPHL1, RNF122, LATS1, C21orf91, UIMC1, VCPKMT, PLPP1, HSPBAP1, SNAPC1, PLPP3, LAPTM4A, NISCH, PRXL2A, TOX2, CDH13, KRT18, ZNF544, CPEB4, OSBPL10, SPTBN1, IL17RA, HYCC1

Column: pcbi.1010761.s009.xlsx-Endo_GEMs-V2693
Genes (26): CLDN4, ZNF160, CLU, OGT, ZNF675, RAI14, RCBTB1, RASA4, ZBTB22, STXBP6, PKN2, NCOA4, GNG11, USP36, SLC35A1, ATP6V1A, PACS1, TRIOBP, MBD5, MCF2L2, CALHM6, DDX3Y, ZNF385D, TCF7, CLEC14A, HSDL1

Column: pcbi.1010761.s009.xlsx-Endo_GEMs-V2694
Genes (28): LYRM7, COA6, MTFP1, TOR4A, TUT7, TENT5A, TMEM168, PDE2A, RCOR1, ZNF808, MAP4K4, EPS15L1, PI4KA, MAML2, RALGAPA1, GTF2IRD2B, ZBTB14, B4GALT5, TBC1D2B, SGSH, CNN3, SLC46A3, SPIDR, SERINC5, NAP1L3, PRRC2B, TUBB, BRWD3

Column: pcbi.1010761.s009.xlsx-Endo_GEMs-V2695
Genes (27): DDX60, NIPBL, TMLHE, MYLIP, MAP3K5, H1-0, NSUN5, MTMR4, SLC25A53, KMT5B, PARP6, FAM43A, MED16, AGO4, C2orf68, SETDB2, IKBKE, DSE, DOP1A, TIA1, FKRP, CDS2, ZNF862, SEC24A, MAFB, ZBTB38, LIMD1

Column: pcbi.1010761.s009.xlsx-Endo_GEMs-V2696
Genes (26): NIN, TCN2, PRPF39, EGR1, OTUD3, SLC24A1, ZNF224, UBE2S, MALL, FAM43A, MYO5A, ITFG1, IL6R, WDR5B, PDPK1, ACER3, LMCD1, ANKRD37, CBR4, INTS8, UBAP1L, KIAA0930, RNF146, TMEM140, SNAP47, PCIF1

Column: pcbi.1010761.s009.xlsx-Endo_GEMs-V2697
Genes (26): DTX3, CAMK1, ELK3, CATSPER2, TANGO6, TMF1, PCGF3, UCHL1, ANKHD1, ATF1, RNF14, PTGDS, FBXW4, DENND1A, ZC3H6, LY96, ZNF595, NREP, IL17RA, SYNM, TIMP3, STX11, REL, CCND1, STK24, EVI5

Column: pcbi.1010761.s009.xlsx-Endo_GEMs-V2698
Genes (26): RGS14, MCM3AP, WDFY2, ARSD, CLDN11, NDE1, LRRK2, PEX26, SLX1A, DRC8, SETD1B, CCDC57, RFX5, PTCD3, TFCP2, LMBR1L, PHF2, S100A2, AMFR, TK2, MAP3K10, PMP22, MX2, CHMP6, TNFSF4, C19orf47

Column: pcbi.1010761.s009.xlsx-Endo_GEMs-V2699
Genes (26): TASOR, MOB1B, THAP7, BRD1, CNNM3, DSC3, MTM1, L3MBTL4, MAP3K1, ERGIC1, DDHD2, AZI2, ITGA6, DYSF, TIPE1, CD9, TMEM140, AMFR, MYD88, QRICH1, CDK10, SELENOO, RDH10, KIAA1143, TRIM5, KLHL36

Column: pcbi.1010761.s009.xlsx-Endo_GEMs-V2700
Genes (26): AMN1, NUAK1, SS18L1, SIN3A, IFI6, SAMSN1, ZNF100, TYK2, LMNA, HGS, BLTP3B, RAPGEF3, XBP1, COL1A2, BORCS5, RSKR, CSRP2, CREB1, ZNF678, C12orf42, KLHL8, KDM6A, CHFR, TM4SF1, NDRG1, SDE2

Column: pcbi.1010761.s009.xlsx-Endo_GEMs-V2701
Genes (27): CLDN15, ZNF668, SP4, RDH13, FYCO1, TDP1, ZAP70, MIB1, ATP6V1B2, FGFBP1, GMFB, PLK2, RIGI, RPL3, AMMECR1, NKRF, CBL, C1GALT1, SESTD1, CCNK, SGMS2, CTSL, ERCC6L2, NRDE2, CMIP, PLEKHA1, SLC35E1

Column: pcbi.1010761.s009.xlsx-Endo_GEMs-V2702
Genes (28): ZNF319, GAK, BCO2, TRIM41, SLC2A3, ANKRD27, PCLAF, CEP120, DCAF8, WWP2, CERK, FBXO33, DYNLL2, MAN1C1, SIRT1, SEMA7A, CYB5R1, HIF1AN, UBXN2A, MAD2L1, APH1B, ADAMTS9, PIK3C2A, CDK11B, DYRK1B, MAML3, B3GALT4, ZNF14

Column: pcbi.1010761.s009.xlsx-Endo_GEMs-V2703
Genes (29): IGFBP7, EXOC8, PDE4D, EIF3C, PIAS3, SLC39A8, MICA, COX18, CACUL1, ZNF354B, IFITM3, SETD5, KIAA0930, CPEB4, PAQR7, JMJD6, NUP153, SLC38A9, LMO2, MBTPS1, RIMKLB, ZNF571, DUSP16, RIPK3, POLG2, S100A2, ST3GAL2, NADK, AKTIP

Column: pcbi.1010761.s009.xlsx-Endo_GEMs-V2704
Genes (26): MTERF2, FHL1, ZMYM3, ING5, LCORL, PEX26, ARMCX5, KIDINS220, NUMA1, ATXN3, TMEM88, H2AX, GFOD1, ENC1, CAV2, RFX7, RGS13, PSAP, LPIN2, CRTC1, UBOX5, S100A16, CSNK2A2, CDK13, ZNF227, ZNF83

Column: pcbi.1010761.s009.xlsx-Endo_GEMs-V2705
Genes (24): LDLRAD4, ZNF589, CEP78, CENPT, SEMA7A, RHBDF2, CSKMT, ST3GAL6, STARD3, FEM1B, ZNF280D, ZNF248, MYLK, STK32C, BRD9, CYP4V2, RINL, MGLL, CNOT9, ZBED5, LRRC32, CNFN, DHRS1, GATA2

Column: pcbi.1010761.s009.xlsx-Endo_GEMs-V2706
Genes (27): SOCS1, ACBD4, TIE1, MAPDA, ZNF548, PCDH12, SFSWAP, GRIPAP1, RAP2C, ZNF267, UBLCP1, HDAC9, LEPR, SNN, SLC35A3, RAB12, RAB9A, HYCC2, POLR1F, SOCS2, FSCN1, RFX5, ZNF407, CXCL14, PDE4DIP, SECTM1, ITGA6

Column: pcbi.1010761.s009.xlsx-Endo_GEMs-V2707
Genes (27): LRRC8B, ATP13A3, CTHRC1, TRAF5, COG8, HSD17B7, CMPK2, ZNF790, SLC26A2, TFRC, INPP5F, ZBTB11, ARID4A, CYTL1, BLTP3A, HEXD, CLSTN3, FBF1, STXBP3, PNPT1, OLFML2A, ZBTB10, EFNA5, RAB3GAP1, FOXJ3, DST, MMP1

Column: pcbi.1010761.s009.xlsx-Endo_GEMs-V2708
Genes (26): RHOB, LEMD3, MGP, MTFP1, UFL1, SLC2A6, MEST, SERPINH1, HMG20A, CDK5RAP1, GLIPR2, SCAPER, B4GALT5, CHRNB1, SOX4, MYSM1, DHX57, PXK, JAG2, HERC4, VWA1, EPG5, ZC3H8, DHRS1, PMS1, MPZL3

Column: pcbi.1010761.s009.xlsx-Endo_GEMs-V2709
Genes (27): TLE4, ZNF875, VAMP4, F2R, RCAN1, FEM1A, JARID2, ARHGAP1, TMEM192, DCAF8, CCDC9, SULT1A3, HELQ, CAV1, DCP1A, SLC2A4RG, HILPDA, FBXL4, RPS27, PGAP3, SHLD2, EVI5L, FAM228B, KLHL27, KRABD5, TIFA, RFXAP

Column: pcbi.1010761.s009.xlsx-Endo_GEMs-V2710
Genes (26): ZNF333, IER3, RESF1, INAFM1, PAXBP1, NAAA, PPM1M, MED1, ZNF117, FBXO33, NFIB, C6orf47, ZNF644, USP53, ARHGEF2, PALMD, ARHGEF3, ARL17A, ZXDC, OPN3, BTN2A1, TFE3, CTTN, PBXIP1, S1PR1, ASXL2

Column: pcbi.1010761.s009.xlsx-Endo_GEMs-V2711
Genes (25): OSGIN2, NRP2, CDKN1C, THBD, ACER3, CCNK, PRKCE, NFX1, NR4A1, PLEKHF2, NAIF1, STRN, CLDN5, TUBE1, TIE1, DGKA, TMEM131, EPAS1, AKAP8, SERTAD3, GJB2, TMEM161B, ITGB6, OTUD7B, ISG20

Column: pcbi.1010761.s009.xlsx-Endo_GEMs-V2712
Genes (26): ZC3H18, DLG1, TAF4, TBK1, ADAM15, ZNF397, UGCG, BCL2L11, RABGEF1, GOLM2, EGR2, SCO2, ALDH1A1, MZB1, ELK4, APCDD1, MYD88, SEMA3A, POGZ, AREL1, LYN, CCL3, SMCO4, PILRB, DCAF1, NCF1

Column: pcbi.1010761.s009.xlsx-Endo_GEMs-V2713
Genes (26): FIZ1, SLC6A16, GMEB2, SGK3, TMEM86B, DYNC2I1, KAT2B, CDKN2AIP, HELLS, TECPR1, PLCG1, NNMT, TNFRSF25, ZNF324, OMA1, SERAC1, SLFN12, CEP126, KANSL2, EDEM3, TCF7L2, ZNF652, TSPAN2, WWP1, TGFBI, ITGA6

Column: pcbi.1010761.s009.xlsx-Endo_GEMs-V2714
Genes (25): ZBTB48, ZBTB22, VMAC, CDADC1, ZNF26, GNAQ, DPF3, PEX26, CCL23, TMEM260, TMEM135, FBXO38, RNF216, IGFBP4, ING5, PMCH, PAFAH2, BTG2, TSPAN5, FOXJ3, GNB5, SFSWAP, ATP6V0A2, TLR5, NF1

Column: pcbi.1010761.s009.xlsx-Endo_GEMs-V2715
Genes (25): ATP11B, PROSER1, GFOD1, KRIT1, FOSB, FBXO42, KLF16, CRIP2, MGP, SYNE1, RNFT1, CLSTN1, ZNF787, HSPA1A, GSN, LYAR, SYT11, IGHMBP2, FAM184B, SENP1, ETV6, FAM76A, KDM3A, MTHFSD, NICN1

Column: pcbi.1010761.s009.xlsx-Endo_GEMs-V2716
Genes (25): ZNF302, HECA, ZSCAN26, RAMP2, ATP7A, CDS2, DSTYK, NEK9, MLH3, NRP2, KRT13, GEMIN7, CUL4A, DYNC2I1, ZSWIM8, SH3YL1, LAYN, ZBTB11, RNF4, GAS6, H2AC20, ETV6, RCAN1, BLTP2, SYMPK

Column: pcbi.1010761.s009.xlsx-Endo_GEMs-V2717
Genes (28): CCDC146, GBP3, PIGA, UBR1, CCDC32, RBM45, SMARCA2, TBK1, RASA4, NIBAN2, FLT1, SLC35E3, CTSL, ARMCX4, MAP2K6, MCRIP2, VPS13B, C2CD3, GPX1, EXOC4, HELZ, STARD3, ZNF251, AOPEP, MYCT1, SDCBP2, SYNE2, SERPINE2

Column: pcbi.1010761.s009.xlsx-Endo_GEMs-V2718
Genes (26): GALT, ASAP1, USP53, DCP1B, MTM1, CTCF, ZNF200, GTPBP1, IGSF22, COG3, ATP8A1, NISCH, PROK2, AVL9, CD59, RABGAP1, RPA1, LASP1NB, SCEL, ITIH5, AKAP17A, OCLN, CHD3, ARL4A, GCH1, SYNC

Column: pcbi.1010761.s009.xlsx-Endo_GEMs-V2719
Genes (28): NBPF19, FCHSD1, TMEM209, TUBB2A, ARNT, EXOC3, LHFPL6, TMEM127, RECQL, ADAMTS6, PXDN, XRRA1, RCBTB1, ABHD14A, ZNF160, DHX37, CHSY1, FUT8, TMEM164, ZNF414, ZNF568, PRDM8, B3GNT5, TENT4B, TNK2, STAG1, RAB13, PCIF1

Column: pcbi.1010761.s009.xlsx-Endo_GEMs-V2720
Genes (26): VPS37B, RAF1, HBEGF, NOMO3, FYRD1, PGGHG, RNF216, SNX27, ZNF568, FES, ZNF91, ALG13, TRIM52, LMBR1L, HPS4, TPP2, ZNF273, EMILIN2, THAP6, MTMR10, CDKN1C, MAN2A2, CEP350, GALT, HTRA1, ZNF516

Column: pcbi.1010761.s009.xlsx-Endo_GEMs-V2721
Genes (25): CPNE8, USP7, CLDN4, FBXW4, IST1, MAP4K4, USP9X, CDK11A, EFEMP1, PIF1, ALG12, RHOJ, SPTBN1, ZNF200, TENT2, LBH, HGS, NEDD1, NAA40, VHL, NINJ2, DUSP16, TRIM13, NIN, FYRD1

Column: pcbi.1010761.s009.xlsx-Endo_GEMs-V2722
Genes (28): ATP6V1A, SCAMP1, RPS29, RP9, OAS3, ZNF776, TSHZ3, MAML3, VPS11, DDX3Y, HDDC3, HTRA1, CLK2, STAM, ZNF28, ZNF324, SPRR2E, STK24, ACAD8, ITGB8, SMG7, SLC25A26, ME2, ENPEP, DENND6A, NEK5, BAZ2B, MFAP5

Column: pcbi.1010761.s009.xlsx-Endo_GEMs-V2723
Genes (27): IRAK3, ABCB10, NDRG1, SCLT1, PRKAA1, RANBP6, CENATAC, ADGRE2, G2E3, ABCD4, TTC32, CIC, NECAP1, SYNPO, SGSM3, WDR11, NUAK1, DENND6B, ZXDC, TRIM41, NUMA1, TIPARP, COX18, NRF1, PIM2, PSEN1, CKAP4

Column: pcbi.1010761.s009.xlsx-Endo_GEMs-V2724
Genes (28): SLC25A38, LYRM1, CSRP2, RGS3, ZBED4, DCAF1, GEMIN7, RABL2B, TMEM167B, CEP290, IL26, NECTIN2, VPS54, SYNGR1, KLHL8, CCDC152, SIDT2, TOR4A, PDE4DIP, PLCB1, FOXJ2, CHKB, PPFIBP1, NAF1, TNNC2, CTHRC1, ULK2, SMIM14

Column: pcbi.1010761.s009.xlsx-Endo_GEMs-V2725
Genes (26): MAN2C1, MED14, PTMA, TNRC6A, FILIP1L, ST6GALNAC3, PDK3, RCN3, EEIG2, PLVAP, TRIM23, ARAP1, PTPRE, ZNF573, TRIM5, RAD1, SLC9A8, TMCC1, NUDT19, EVI5, ARID1B, THAP12, ADNP2, TIPE1, OSBPL5, SRBD1

Column: pcbi.1010761.s009.xlsx-Endo_GEMs-V2726
Genes (27): KRT8, FBXW4, CNOT8, RNF113A, ZNF48, GEMIN7, CPSF7, ATP1B3, PIK3CB, MIA3, AKT2, RNF169, AGO3, ASTE1, HOXB2, SNAPC1, OAS2, USP7, NOSTRIN, THBD, ZC3H6, TMEM91, GK5, JUN, ADGRL4, KLC1, CEMIP

Column: pcbi.1010761.s009.xlsx-Endo_GEMs-V2727
Genes (25): REV3L, ZNF16, LYN, TRPM2, PRKAB2, SLC25A26, MIS18BP1, SCLT1, SCPEP1, PNPLA6, OGG1, JAK2, HSPB1, NBL1, SMIM8, ZNF689, PIGG, SLMAP, TWIST2, STARD9, SPOPL, FBXO33, EMP1, SERTAD2, SYS1

Column: pcbi.1010761.s009.xlsx-Endo_GEMs-V2728
Genes (26): PDZK1IP1, PLAGL1, YTHDF3, MTERF2, H1-4, WDR76, TRAF6, DPY19L3, MADD, PPP1R10, IQSEC1, PRMT2IP, TRAPPC2, EGR1, LIMD1, CFH, ZEB1, SMCR8, NR5A2, SYNM, SFR1, ATP11B, COQ10A, SH2D3A, SPARCL1, RSAD2

Column: pcbi.1010761.s009.xlsx-Endo_GEMs-V2729
Genes (29): RCSD1, CALML3, PRKCE, BHLHE40, GSTM3, MAD2L1, ZNF480, PLIN2, MBD5, APMAP, TRMT10B, IGFBP7, UBE2S, APOE, TBK1, RNGTT, TMEM135, IKZF4, MTMR6, BIRC3, ZNF277, FOXN2, G0S2, MDK, DUSP28, WDR54, AKAP5, SLC38A12, CAMK1D

Column: pcbi.1010761.s009.xlsx-Endo_GEMs-V2730
Genes (26): CPNE2, CDK6, ICAM1, PRPS1, ZFR, FABP5, SPTBN1, PLEKHO2, DUSP28, PRR12, LZTR1, SCG5, IER3, DHX38, AKNA, OSBPL10, HIC2, CDH13, GON4L, ENDOV, ZNF559, FBRS, SLC26A2, GSR, ARL11, DUSP22

Column: pcbi.1010761.s009.xlsx-Endo_GEMs-V2731
Genes (27): CLCN6, SBF2, MYCT1, RHOB, ZNG1E, WDR82, ZNF26, PPM1D, PLAG1, ANKRD27, SOCS3, MED1, ZNF117, COG8, PUS10, DHFR2, MAST3, PLCL2, FBXO3, PNPLA8, NFYA, CHUK, ZNF529, BACH2, LMNA, TMEM107, GBP5

Column: pcbi.1010761.s009.xlsx-Endo_GEMs-V2732
Genes (28): NEIL2, MAP1B, ZNF668, SCGB3A1, VPS41, TAOK1, BCL3, BMF, CXCL11, FAM199X, ZKSCAN8, KRABD5, JOSD1, XPO7, MIEF1, FBXO31, YBX3, TFCP2, CDK1, RAB33B, CENATAC, OSGIN2, TM4SF1, GRIPAP1, SIN3A, SMOX, VPS50, ZC3H8

Column: pcbi.1010761.s009.xlsx-Endo_GEMs-V2733
Genes (28): THAP12, FRMD3, NBAS, SHC1, SLC26A11, PRRC2B, ATAD2B, RBM43, RIPK3, AP5M1, GALNT2, GGA2, ST3GAL6, CWC25, HPS3, CEMIP, APMAP, RNGTT, TGFBR1, SECTM1, SYNGAP1, VPS18, TBC1D15, PIKFYVE, MAP3K7, TLNRD1, EHMT2, TRIM52

Column: pcbi.1010761.s009.xlsx-Endo_GEMs-V2734
Genes (28): EID3, RAB2B, CAVIN1, ZNF7, NRDE2, NIPAL3, TAF8, NCOA4, PHF3, ALS2, ZNF182, FBF1, FAM174B, LDB2, MRPL10, IST1, TFPI2, DIABLO, NREP, ARFGEF1, PDE4A, APLN, ABHD2, ID2, RASA3, WWP2, AP2B1, SFXN5

Column: pcbi.1010761.s009.xlsx-Endo_GEMs-V2735
Genes (27): MAP3K3, SQLE, ZNHIT6, CCDC97, MAGT1, SLC25A37, PLEKHM1, AKAP10, TTLL4, PRKCH, HINFP, S100A6, INPP4A, AK9, ZNF467, MTM1, PLTP, ZBTB1, ADAMTS10, ZNF799, RABGAP1, RNF24, SHLD1, PAQR8, CARS2, SLC7A7, LEF1

Column: pcbi.1010761.s009.xlsx-Endo_GEMs-V2736
Genes (28): LATS1, ATP8B2, ARHGAP19, PHF7, KDM7A, TTLL4, RCBTB2, PLXND1, ARHGAP12, TNFRSF25, ANGPTL2, FLOT2, DYRK1B, TEP1, SEL1L3, SETD7, ZNF721, TIPARP, C1R, SMAD1, SEC24B, CXCL12, CLU, ABRAXAS1, SLC39A8, RAD54L2, HSPA6, CCDC88A

Column: pcbi.1010761.s009.xlsx-Endo_GEMs-V2737
Genes (27): FCSK, PGBD2, CRCP, COL6A2, S100A6, PCDH1, LIF, SMCHD1, UNK, RANGRF, TXNDC11, EBLN2, SETBP1, SYCE1L, ZNF845, ANGPT2, SETD4, VPS33B, TCF4, CASC3, UAP1, NGDN, KIF22, NADSYN1, RP9, FAM193A, TASOR2

Column: pcbi.1010761.s009.xlsx-Endo_GEMs-V2738
Genes (27): UMAD1, COL15A1, MANBA, FAM43A, MAP3K11, STAB1, PADI4, EXOC8, TOM1, UFL1, TNFAIP3, SH3YL1, AFTPH, GPRASP1, ATXN3, DEPP1, ZNF764, RCHY1, GAPDH, PRRT3, FBXO34, SNAP47, COXFA4L3, IRF7, MARK2, ZC3H7A, ZDHHC6

Column: pcbi.1010761.s009.xlsx-Endo_GEMs-V2739
Genes (24): ZNF606, MFGE8, ACBD4, DYNC2I1, CLASRP, SLC38A7, ANKRD36B, ABHD10, RBM22, PPWD1, GRK3, TMEM229B, ANAPC1, ZNF266, TRIQK, POLH, XPO1, ZFX, CPEB3, CASD1, TLR8, HOXB2, ANKRD42, SNCA

Column: pcbi.1010761.s009.xlsx-Endo_GEMs-V2740
Genes (26): RNF111, NGLY1, ZFYVE16, SLC33A1, HES1, ATOSB, CBX4, MAFF, GPR82, ZNF626, ZNF677, PDGFA, HDDC3, RPS6KA5, SMAGP, RNF113A, TNFRSF1B, FSAF1, IL6, SPATA6, CLCN6, NKG7, MICA, USF3, H2BC5, SLC40A1

Column: pcbi.1010761.s009.xlsx-Endo_GEMs-V2741
Genes (29): ITGAE, PREX1, TTC13, PRKAA1, MTSS1, EMP1, USP35, HPS3, MIEF1, DDX3Y, TBCCD1, VPS33B, ZYG11B, IDE, CDC42EP3, CCDC136, CYSLTR1, PUM2, CDC14A, SLC25A20, OAS2, TNRC6A, PLAGL1, PYGO2, NFIL3, AUTS2, SBNO1, SFT2D2, UBR3

Column: pcbi.1010761.s009.xlsx-Endo_GEMs-V2742
Genes (27): RAPGEF3, ZNF487, NFKB1, TUBA1C, WWTR1, VMAC, YBX3, PURB, SERTAD3, RIC1, ZNF25, CHSY1, RETREG3, STAM2, MAP1B, CRTC2, GDF11, TRPM2, SFRP2, SWSAP1, TRIM13, TUT7, BACH1, MIA3, KIAA0232, SC5D, PRKD3

Column: pcbi.1010761.s009.xlsx-Endo_GEMs-V2743
Genes (25): ZNF841, TMEM106A, APPL1, SENP6, NBAS, MKNK1, ZMAT3, ANKRD36C, CD81, ZNF41, ZNF121, SERPINE2, BCL3, ATP8B2, IFT38, BLTP2, BBS2, AP1AR, GADD45G, SPTY2D1, REV3L, GNS, CD79B, ANKRD35, OTUD5

Column: pcbi.1010761.s009.xlsx-Endo_GEMs-V2744
Genes (27): TMEM140, SERPINH1, SMNDC1, UNKL, METTL22, MVB12B, ING1, WDR11, IFI27, TRIM25, TMEM273, ST8SIA4, ZFP14, COG3, GADD45B, GCC1, TUBGCP5, EVI5L, GALC, RBM43, XRN1, RASA1, STRN3, MMRN1, NFIL3, SF3A2, WDR26

Column: pcbi.1010761.s009.xlsx-Endo_GEMs-V2745
Genes (29): MIGA1, RNF130, URGCP, CLDN1, QTGAL, TMEM86B, YLPM1, NGLY1, SLC30A1, FAM174B, NPEPPS, GNB4, TSHZ3, USF1, D2HGDH, ZNF12, USP11, KMT2D, MLYCD, FBXO31, ARID4A, IER3, PITPNC1, PLAGL1, HEXD, ZNF747, CASP10, NIN, RPA4

Column: pcbi.1010761.s009.xlsx-Endo_GEMs-V2746
Genes (26): ASAP1, CD40, MYO1F, DOP1A, UBE3D, PMS1, LAMP3, TMEM65, ZNF419, ZNF692, ARRDC3, ZNF319, ZNF236, SLC18B1, HUS1, SCPEP1, BRD10, C2CD5, EHMT1, RGS3, ZBED4, NT5C3A, CCL2, NXPE3, TPCN1, CLEC16A

Column: pcbi.1010761.s009.xlsx-Endo_GEMs-V2747
Genes (26): OGT, ATAD2B, TRIM11, METTL17, USP51, IRF8, ZNF284, RAMP3, SATB1, FMOD, CD81, FRMD4A, RAB8B, S100A2, ZNF688, ZNF7, AGO3, PUM1, YPEL1, H1-3, KIFC2, B3GAT2, ATP6V0A2, KANSL3, DCP1B, ZNF468

Column: pcbi.1010761.s009.xlsx-Endo_GEMs-V2748
Genes (24): C12orf60, PPP3R1, MYCT1, SCN9A, ACSF3, POLG2, CAPN15, PREPL, NSUN5, PRKRIP1, FILIP1, ZC3H8, FBLN7, NUDT16, ZMAT1, LENG1, PRPF18, KHDC4, SLC26A11, CMTR1, RNASEK, MADD, BCAM, POLR2A

Column: pcbi.1010761.s009.xlsx-Endo_GEMs-V2749
Genes (24): INO80D, ADAT1, RCAN1, XPO6, ZNF263, GPR82, ELK3, ZNF350, PURB, MED29, SMG5, ZDHHC1, CBLB, FAM76A, DIPK2B, RNF24, SH2B1, SIPA1L3, IRAK1, NSUN5, PIK3C2B, TPRN, HOMER1, RANBP2

Column: pcbi.1010761.s009.xlsx-Endo_GEMs-V2750
Genes (25): SELENOO, MSL2, SBNO2, DHRS3, FHIP2A, SLC43A2, MTHFSD, EIF4E3, ZNF254, SHTN1, OAS3, GLE1, CYTL1, NR4A1, RANBP2, FKBP15, TLNRD1, ZNF273, KMT5C, ZNF875, PDPR, RUNX1, MRNIP, CTDP1, OAF

Column: pcbi.1010761.s009.xlsx-Endo_GEMs-V2751
Genes (27): RELL2, ZNF865, CLCN6, MTERF1, STK38, SH3TC1, SH3BGRL2, TCEAL9, TEP1, GUCY1A1, HPS1, C2orf69, SLC33A1, VPS50, PAXIP1, TMED8, IDE, P2RY11, USP25, WDR89, SENP6, IL3RA, AGAP6, ZFC3H1, DNAJB1, PAN3, COL5A2

Column: pcbi.1010761.s009.xlsx-Endo_GEMs-V2752
Genes (27): DMXL1, COL4A2, CHFR, RC3H1, FBXW11, TUBA1A, NREP, MED29, ANGEL2, RASGRP3, NFATC2IP, CBX4, POLR3A, CFH, AKR1C3, BOLA2B, PDE7B, NOP9, CBLL1, CD200, NCALD, SYNE2, DENND6A, WDFY3, PNPT1, TLNRD1, ARL17A

Column: pcbi.1010761.s009.xlsx-Endo_GEMs-V2753
Genes (26): STRIP1, ADGRG3, GCA, ERCC6L2, RPS6KA3, OTULINL, NFAT5, INO80D, MAN2A1, CENPV, ZNF18, METRNL, MXD1, FRAT1, KLC1, NNT, SETX, NAA30, ZC3H4, HDAC4, SYT11, RNF111, FN1, AP5M1, DENND6B, GPR68

Column: pcbi.1010761.s009.xlsx-Endo_GEMs-V2754
Genes (26): TTC9, PSMA6, ANKAR, ZNF37A, KDM5C, GADD45A, TRAF6, MAP9, GRIPAP1, MTHFSD, P4HTM, ERCC6L2, TUBB4B, AKAP8L, BEND7, PPIC, SNTB2, TUT7, ATP2B4, ACBD4, ARIH1, SETX, ATP2B1, ZNF562, DRC8, SERPINB9

Column: pcbi.1010761.s009.xlsx-Endo_GEMs-V2755
Genes (26): KDR, MED23, SPAST, NKRF, SMARCA2, SLC18B1, PPP2R5E, PPP4R3B, TMEM209, TXNIP, CCDC180, SGSM1, IL6, PDLIM4, MADD, CCND1, SESN1, CYB561D2, HES4, CCAR2, LOXL2, MIIP, AP4B1, ZNF562, TNF, CHUK

Column: pcbi.1010761.s009.xlsx-Endo_GEMs-V2756
Genes (26): TENT4A, LDLRAP1, ERMP1, ELL, LHPP, CXCL11, GEMIN7, HELQ, OAS1, ARPIN, TNRC6A, XBP1, TRIM11, SLC25A37, GMCL1, ZBTB33, ZNF12, GSK3B, ARHGEF2, TOP3A, KLK6, PODXL, GADD45G, C1orf174, CABP4, ZNF821

Column: pcbi.1010761.s009.xlsx-Endo_GEMs-V2757
Genes (27): SUPV3L1, SATB1, C1R, CAVIN2, CMTM8, QTGAL, ZMYM5, PAXBP1, ING3, KLHL18, SMG7, RAPGEF2, SOAT1, PLPPR2, MAP3K12, MMP10, AMFR, CCL21, ABHD14A, AARSD1, ACAT1, APCDD1, SUPT20H, LIMD1, SLC16A7, ZNF736, CBLB

Column: pcbi.1010761.s009.xlsx-Endo_GEMs-V2758
Genes (27): FUT8, ZBTB40, CRISPLD2, REXO1, PPM1L, RPL23A, EDRF1, TAF3, HSPA1B, MSH3, TRIM35, NLRP2, ZNF335, UVSSA, ANKRD27, RCOR3, HIPK2, SUPT6H, CTSW, DUSP10, FLOT2, BLOC1S6, AP3S2, ETS2, RYBP, KLK8, HMGCS1

Column: pcbi.1010761.s009.xlsx-Endo_GEMs-V2759
Genes (26): PLA2G2A, GNA13, VHL, FBXO38, TFPI2, CEACAM1, BNIP3L, AASDH, MRNIP, HECTD4, CEP290, TXNIP, PITPNM2, GTPBP1, KIAA2013, GLYR1, BICRAL, NPAT, KIF13A, CCRL2, SPRY1, RUNDC1, MAFB, RAI14, PAXBP1, RAB3D

Column: pcbi.1010761.s009.xlsx-Endo_GEMs-V2760
Genes (28): SOX18, NBR1, SLC25A20, GNB5, EVI5, COL4A1, ZNF844, FBXL4, RASA2, PPP6R3, SIN3B, NREP, DOP1B, MATK, GBP5, SERPING1, CALD1, LAMA4, HERC6, RIMKLB, KIAA0586, MMAA, ATG14, ZNF461, FBLN5, SYNPO, RESF1, FHIP1B

Column: pcbi.1010761.s009.xlsx-Endo_GEMs-V2761
Genes (24): NUP98, MCM3, AMMECR1, ENTPD4, SFMBT2, HSPA1A, B4GALT1, CDK5RAP1, NHSL2, TMPRSS11E, TTLL3, ZHX3, PHTF2, RNASEK, SEC24C, APOD, NAALADL1, AP2B1, NKAPD1, YJU2B, ZNF280D, LY96, TLNRD1, TMEM181

Column: pcbi.1010761.s009.xlsx-Endo_GEMs-V2762
Genes (28): ZNF891, MALT1, APOE, MAP4K4, TRPM2, MLKL, HERC6, AP4B1, ZMAT1, MICB, HSP90AA1, LEMD3, TAF1C, IL1RAP, USP6, DUSP2, ARHGEF7, IREB2, GCNT2, STN1, KLF4, FGR, KANSL3, ADGRG1, ZNF263, APP, HACE1, GAPVD1

Column: pcbi.1010761.s009.xlsx-Endo_GEMs-V2763
Genes (26): IFIT3, MARCKS, EXOC4, PGGHG, SYT11, SGMS2, CC2D1A, PSD4, ZNF451, BST1, ZNF829, CLSTN1, TAF1C, NDE1, RNF24, DGKE, THAP6, STAG3, MRGPRF, BACE2, DHX8, THY1, DHX57, ETV6, HIPK2, TXNDC16

Column: pcbi.1010761.s009.xlsx-Endo_GEMs-V2764
Genes (26): PRKAB2, ZNF350, YBEY, SFXN5, DUSP6, SLITRK4, HOXD8, DUOX1, CBFA2T2, ASB8, BBS2, ZNF701, CCP110, TFPI, KIAA0586, CNNM2, DEPP1, NPRL3, MPZL3, PDGFRB, CLU, GCLM, IFITM1, ZCCHC10, ACSS2, ZNF880

Column: pcbi.1010761.s009.xlsx-Endo_GEMs-V2765
Genes (24): KANSL2, FOXO3, DUSP22, GDF11, RALGPS2, ACSL4, KCNE1, DGKA, HACE1, RANGRF, ZNF2, RETREG3, FBXL20, KLC1, FAM199X, CLEC4C, ASNSD1, GNGT2, ECHDC2, PRKRIP1, LCOR, SYNJ1, MVD, CDK12

Column: pcbi.1010761.s009.xlsx-Endo_GEMs-V2766
Genes (28): ESM1, SLC5A3, EXOC3, RNF14, TOGARAM1, MAN2B1, FBXW11, ECD, IGSF8, MT1E, THBS1, RPS6KB1, SEC23IP, CD22, PNP, GSK3B, KLHL15, HHEX, GALNT2, EDNRB, NRP2, IL1RAP, METTL18, PCDH12, SCYL3, TIGD1, TMEM86B, ANKRA2

Column: pcbi.1010761.s009.xlsx-Endo_GEMs-V2767
Genes (26): PDLIM5, RALGAPA2, SF3A1, FLVCR1, CAPRIN2, SNCG, ZFHX3, RBM14, GPRIN3, PRMT2IP, PLAGL1, HEMK1, NAA25, ANKRD49, ANO6, ABHD18, EML2, ABL2, VCPKMT, EDEM1, ZNF280C, PPP1R3D, TUBA1A, ZNF484, ZNF329, HSPB1

Column: pcbi.1010761.s009.xlsx-Endo_GEMs-V2768
Genes (29): VEZF1, SH2B3, PHKB, TPK1, CD59, PBRM1, IRF2BPL, SYMPK, CPQ, WNT2, PGGHG, CXCL1, GRAMD4, CCPG1, ZKSCAN1, ZNF688, ARNT, ZNF181, AGAP6, ZBTB22, TBC1D5, LRFN1, ULK3, ZNF333, E2F3, NSUN3, SMAD1, STK38, ECE1

Column: pcbi.1010761.s009.xlsx-Endo_GEMs-V2769
Genes (26): RABL2A, ZMYM5, IL11, ARID4A, CCNT1, S1PR1, AKNA, JOSD1, FBXO34, SLCO3A1, HAL, KLHL28, TIRAP, C6orf136, PCNX4, JAZF1, ZNF669, PAXBP1, TYROBP, ITPKB, CTHRC1, TSPAN4, SLC38A10, WDR82, ZBED4, MRPL53

Column: pcbi.1010761.s009.xlsx-Endo_GEMs-V2770
Genes (27): NMT2, ZCCHC3, BBS9, CXCL10, CDH11, CPNE5, PPTC7, CKAP2, VPS8, HERC3, AKAP8, EGR2, BCL6, MED14, BORCS5, PPM1F, PDE4D, ZNF597, TRAF6, FHIP2A, ZNF641, AP4S1, SERTAD2, STX12, CNTRL, ZMYM3, MAN1A1

Column: pcbi.1010761.s009.xlsx-Endo_GEMs-V2771
Genes (26): FCF1, BLTP3B, BEX3, GSTP1, TNFAIP3, RREB1, EFR3A, DIP2B, HMGB2, ARID3B, MAP2K7, RAB9A, ZCCHC3, CPEB2, CPPED1, NEDD1, EVI5L, ADGRF5, ATOSB, CD68, MANBA, SERPINE1, SAMD9L, C2orf69, PPP4R3B, PHACTR4

Column: pcbi.1010761.s009.xlsx-Endo_GEMs-V2772
Genes (27): CXorf38, PBX2, TMEM120A, ZNF180, CIMIP2B, CUTC, PDS5A, LYNX1, HSDL1, BRD10, CLEC2D, FSAF1, NKAPD1, TSPYL4, CDKN2A, CUL5, DMAC2L, PROCA1, ZNF561, ATXN7L3B, CLDN11, SULT1A1, PTBP2, TMEM88, RGS3, SLC33A1, ELF4

Column: pcbi.1010761.s009.xlsx-Endo_GEMs-V2773
Genes (28): KLF11, FOSL2, TGM2, ZFP62, MMP2, XBP1, CXCL2, SIRT1, CSTF2T, IRF2BPL, TRIB2, MADD, MLXIP, PXDN, HUS1, IFI6, TNKS, GDAP2, SF3A2, PCYT1A, IGFBP6, ID3, COL7A1, TMTC1, PRKCD, RAB31, NAP1L2, ABCB10

Column: pcbi.1010761.s009.xlsx-Endo_GEMs-V2774
Genes (27): ATP10D, DMXL1, STAG3, CEBPB, LYST, ZNF181, BRSK1, SHLD2, C2CD5, SLC7A6OS, GOLM2, MAN2B2, SMARCC2, ADPRM, MTFP1, PIP4P2, SLC25A24, CD59, COL18A1, B4GALT5, WWC3, TRAF3, PIF1, ULK4, OSBPL11, C20orf204, GMEB1

Column: pcbi.1010761.s009.xlsx-Endo_GEMs-V2775
Genes (27): ZNF707, TTC33, PPP1R3B, S100A6, SWAP70, SCAPER, FRMD4B, HACE1, PPP1R21, NPEPPS, MORC3, INO80B, APOE, CXXC5, ZCCHC24, SHISA2, MAN2C1, ROBO4, CSNK1G3, SMYD4, KIF22, CRIP2, AHCYL2, HMBOX1, H4C3, GLYR1, LLGL2

Column: pcbi.1010761.s009.xlsx-Endo_GEMs-V2776
Genes (28): CCDC144A, DISC1, ATXN1L, ZNF394, RNF170, STXBP3, THAP12, MCM7, FGD4, APMAP, CMTR1, PIBF1, KLK8, ZMIZ1, ZFYVE27, B3GAT2, XPC, ABI3, CORO1C, SUPV3L1, SLC38A10, ZNF101, ZGLP1, CAMK2D, B3GNT2, GATAD2B, ZNF721, SGTB

Column: pcbi.1010761.s009.xlsx-Endo_GEMs-V2777
Genes (27): TMX3, MYSM1, NUDT7, CD59, ACVRL1, IGIP, TMEM209, ARNT, MAP3K11, OPA1, PDPK1, NXF1, C2orf69, PIGG, UBQLN2, ST3GAL2, ANKZF1, CAMK1, SFXN5, ZNF263, GLYR1, HOMER1, ZNF766, ZSCAN18, PLCG2, LTB4R, ESYT2

Column: pcbi.1010761.s009.xlsx-Endo_GEMs-V2778
Genes (29): CYP4V2, PCGF3, RPAP1, FAM3D, SH3BP2, SLC16A4, ZNF761, LY6G5C, TP53I11, SAMD9, HERC5, B4GALT1, DCN, MMRN2, RCAN1, SYS1, IGFBP2, USP10, C1orf54, BRD9, MAP2K4, AKAP11, AMFR, TRIM23, VPS26B, NUP107, JDP2, AQP9, CXCL9

Column: pcbi.1010761.s009.xlsx-Endo_GEMs-V2779
Genes (28): PTPRE, CXCL16, MRNIP, RFLNB, SLC38A7, GPS2, USP38, GATAD2A, BROX, DSE, ELK3, WWTR1, GPR137B, JAK2, NAB1, CAPN15, FBXO46, XKR8, RRN3, FOXO3, ALG6, BCOR, ZNF10, TUBA1A, CATSPER1, GADD45B, BEX3, CNOT11

Column: pcbi.1010761.s009.xlsx-Endo_GEMs-V2780
Genes (24): CHIC1, PHC3, LTF, QTMAN, EPAS1, RNF216, RSKR, SETBP1, EED, VEZF1, CNFN, LTC4S, MATN2, FAR1, GKAP1, AP3S2, TUT1, SNRK, TBX1, TPM1, METTL16, ZMYND11, CAVIN3, KRT17

Column: pcbi.1010761.s009.xlsx-Endo_GEMs-V2781
Genes (26): RCN3, DHX8, SCGB3A1, PPM1A, SLC25A20, GALNT2, ALG13, ATG7, WDR59, DYRK1A, ING3, FKBP11, LRIF1, AP1M1, SLC30A4, FLT4, ZNF10, POLR3A, GOLM2, FUCA1, TIA1, TAF13, SCAI, METTL8, LYNX1, RAB9A

Column: pcbi.1010761.s009.xlsx-Endo_GEMs-V2782
Genes (23): PLCB1, SGSM2, PIAS3, RHBDD1, UNKL, CEP170, DSP, NPC1, B3GNT2, FCHO1, SPATA33, PILRB, LCORL, RFLNB, UBQLN2, CAPN7, LIPE, TUBGCP4, MTMR12, TCF4, MBD5, ZNF414, TIMP1

Column: pcbi.1010761.s009.xlsx-Endo_GEMs-V2783
Genes (27): MON2, CUL5, CYRIA, RFWD3, CTDP1, ARID3A, RNF168, HEMK1, COL18A1, ARID3B, AP1AR, LYAR, RAB2B, ZFP62, BBS2, TANGO6, CLEC14A, RAB29, PTTG1, HOXB4, DXO, AASDH, KLHL24, EIF3C, LRRC37B, QTMAN, TTC38

Column: pcbi.1010761.s009.xlsx-Endo_GEMs-V2784
Genes (28): ICAM1, DIP2B, IST1, SLC37A3, NRGN, UBR2, BANP, NUFIP2, RIMKLB, BTBD7, EME2, ZNF77, ACE, PRKAG2, METTL17, KLHL21, TM4SF18, IFI44, CXXC1, EDEM3, TCF4, TRAPPC11, SPARCL1, SETD4, OBI1, TTC13, NPRL2, BEX5

Column: pcbi.1010761.s009.xlsx-Endo_GEMs-V2785
Genes (23): TTC7A, EMCN, MAN2B1, USPL1, PIAS3, SLC23A2, OAS1, PPP3CB, HERC1, TCEANC2, RNF14, SLC43A2, ARL4A, DPYSL2, ANKRD17, ENC1, PDLIM5, SENP7, PPIF, SSBP2, CDAN1, ADHFE1, GPCPD1

Column: pcbi.1010761.s009.xlsx-Endo_GEMs-V2786
Genes (23): RCAN2, MMGT1, CKAP4, YBX3, DENND4B, TSPAN4, SPRR2A, SLC26A2, ZNF548, GRAP, SYMPK, N4BP1, ACKR3, CH25H, HTRA3, FRMD4A, ETV7, FES, LTC4S, NKAPD1, RNASEK, ZNF605, SLFN13

Column: pcbi.1010761.s009.xlsx-Endo_GEMs-V2787
Genes (29): SLC16A7, PRDX1, SLC2A1, NFKB1, NQO1, TAOK1, C20orf204, SMIM14, TIFA, TRIM39, ZNF528, FAM117A, AKR1C2, SOS1, IGF1, MACIR, BHLHE40, ATG2B, DIS3L2, LGALS1, RCAN2, SMC1A, MAP3K11, INTS8, MCOLN1, PTPRB, FILIP1L, CRTC3, C5orf63
